Paper: PMC11261609
Gene lists read by software from the paper's tables and supplementary files (Rummagene). Names were converted to human gene symbols, whatever the organism studied; row order is not kept.

Column: jf4c02932_si_002.xlsx-Table_S3-Unnamed_2
Genes (7): C2 C3 C4A C5 C6 C7 C9
